Source: Rummagene, which extracts columns of genes from supplementary tables. Genes are given as human symbols even where the study used another organism, and not in the table's order.

Genes (685): ABCC11, ABCD3, ABHD14A, ACAD8, ACBD4, ACO1, ACOT6, ACOX3, ACSF2, ACSL6, ACY3, ADCY1, ADCY10, ADGRA3, ADGRF5, ADIPOR2, ADRB1, AFMID, AGL, AGPAT2, AK3, AKAP1, ALDH3A2, ALDH9A1, ALG14, ALKBH7, ALPK1, AMFR, AMN, ANGPTL6, ANKH, ANKRD44, ANTXR2, ANXA13, APBA1, APBB3, APMAP, APOL2, APOOL, ARHGEF10L, ARHGEF12, ARK2C, ARL4D, ARL6IP4, ARMC5, ARMC6, ARRDC2, ASB8, ASCC2, ASPDH, ASPG, ASPSCR1, ATF3, ATF7IP2, ATG16L2, ATG2A, ATG2B, ATOX1, ATP8B4, ATPAF1, ATRN, AVPI1, BCKDHA, BCKDHB, BCL2A1, BCL2L10, BCL3, BDH2, BIVM, BMP8B, BOLA1, BSDC1, BTBD16, BTN3A2, C10orf143, C17orf67, C19orf12, C19orf18, C1QTNF3, C2orf42, C3AR1, C5AR1, C7, C8orf82, CALHM6, CAMK1D, CASP1, CBLC, CBR4, CBS, CBX7, CCDC107, CCDC125, CCDC17, CCDC50, CCDC69, CCDC71L, CCM2, CCNL1, CCNL2, CCS, CCT6B, CD300A, CD99L2, CDA, CDH5, CDK10, CDK5RAP3, CDKN1B, CDKN2C, CDNF, CERS2, CERS4, CES4A, CFAP68, CFD, CHCHD10, CHP1, CHPT1, CIMAP1B, CLEC10A, CLEC1B, CLEC3B, CLIC2, CLK4, CLUH, CMC4, CNST, CNTLN, COG3, COL18A1, COLQ, COMT, COQ10A, COQ4, COQ6, COQ8A, COQ9, COX14, COX20, CPEB2, CPNE8, CPTP, CRADD, CREBL2, CRHBP, CRLS1, CROT, CRY2, CRYGS, CSRP1, CTDSP1, CX3CL1, CXCL10, CXCL3, CXCR2, CYB5D2, CYBB, CYLD, CYP2A13, CYTH1, CYTIP, D2HGDH, DCAF8, DCUN1D4, DDO, DECR2, DEMA1, DEPDC5, DGLUCY, DHFR2, DHRS12, DHRS2, DHX58, DNAJB1, DNAJC19, DNPH1, DOCK10, DORIP1, DPM3, DTX1, DUSP16, DUSP23, EBAG9, EBP, ECI1, ECI2, EHBP1, ELL2, ELOVL2, ENKD1, ENOSF1, ENPP3, EPM2A, EPO, ERLIN1, ERMARD, ESPN, ESRP2, FAAH, FAAH2, FAHD1, FAM13A, FAM50B, FARP2, FBLN7, FBXO25, FBXO3, FBXO4, FBXW5, FCER1G, FCGR2B, FCHSD2, FCSK, FDX1, FH, FHIP1B, FIS1, FKBP2, FNDC4, FOLR2, FPR1, FRAT1, FURIN, FXN, GAA, GABARAPL1, GALK1, GALK2, GAREM1, GATD3, GBE1, GCAT, GCLM, GGACT, GGH, GGTA1, GGTLC1, GIMAP4, GIMAP6, GIMAP7, GKAP1, GLOD5, GLTPD2, GLUD1, GMFG, GNPNAT1, GNPTG, GOT2, GPER1, GPR108, GPR155, GPR65, GRTP1, GSDMD, GSTA3, GUCA2B, GUCD1, GUSB, H1-2, H6PD, HADH, HADHB, HDAC6, HEATR4, HES1, HHAT, HIVEP1, HLA-DMB, HLA-F, HNF1A, HNF4A, HNF4G, HOOK1, HPS5, HSD17B10, HSD17B4, HSPA4L, HYCC2, HYI, ICAM1, IDH2, IER2, IFI44L, IFT88, IGIP, IL11RA, IL15RA, IL20RB, IL4R, IMMP2L, INVS, IQCN, IQSEC1, IRAK2, IRF2, ISOC1, ISOC2, ITCH, ITGAL, ITGB2, KANSL1L, KCTD18, KCTD21, KDM7A, KDSR, KLF15, KLF2, KLHDC1, KLHDC2, KLHL2, KLHL24, KLHL36, KRCC1, KRT16, L3HYPDH, LAMTOR2, LAP3, LAPTM5, LARP1B, LCP2, LDLR, LGALS1, LHPP, LILRB2, LILRB5, LIN7A, LMNTD2, LONRF3, LPCAT3, LRP1, LRP3, LRP5, LRP6, LRRC28, LRRC75B, LRRFIP2, LSMEM1, LST1, LYPLAL1, LYST, MACF1, MACO1, MACROD1, MAD1L1, MAMDC4, MAN2C1, MAP3K14, MAP3K8, MAST3, MCC, MCCC2, MCRIP2, MEF2A, METTL25B, MFSD1, MGST1, MICOS13, MICU1, MICU3, MIMS2, MLX, MNDA, MOCS1, MOCS2, MOGAT3, MPDU1, MPDZ, MPND, MR1, MRPL24, MRPL34, MRPL40, MRPL46, MRPL54, MSRB1, MSRB2, MT3, MTARC1, MTDH, MTERF2, MTFR1L, MTHFD2L, MTMR10, MTSS1, MUC20, MX1, MYL5, MYO16, MYO1F, MYO7A, MYOM2, NAGLU, NAMPT, NAPEPLD, NAXD, NBR1, NCOR1, NDUFAF1, NDUFAF3, NDUFS7, NEIL1, NEU4, NFE2L2, NFX1, NGEF, NID1, NIPSNAP3A, NIT1, NMI, NMNAT3, NOXA1, NPL, NR1D2, NRG1, NSMCE1, OAS2, OCEL1, ORAI3, OXR1, OXT, PACRG, PALM3, PARP10, PARP12, PARP3, PCBP2, PCCA, PCCB, PCOLCE, PCSK6, PCYT2, PDE3B, PDE8A, PDIK1L, PDK2, PEBP1, PEPD, PER1, PER2, PER3, PEX13, PGGHG, PGM1, PHAF1, PHKA2, PHYKPL, PI4K2B, PIGP, PIGR, PINK1, PJVK, PLA2G4C, PLAAT2, PLCL2, PLD6, PLEK2, PLIN5, PLK3, PLPBP, PLS1, PLXNB2, PMVK, PNKD, PNPLA3, PNPLA4, POLDIP2, PPP1R13B, PPP1R1C, PPP1R3B, PPP1R3E, PPP2R1B, PPP6R2, PRADC1, PRB1, PRKAA1, PRKAG2, PRPSAP1, PSD4, PTMS, PTP4A1, PUS10, PUS3, PYGL, PYROXD1, RAB37, RABEPK, RASGEF1B, RBL2, REL, REX1BD, RFNG, RGS1, RILP, RIPK4, RMC1, RMDN1, RNF123, RNF13, RNF144B, RNF207, RNF217, RPH3AL, RPRD1B, RSAD1, RTKN, RWDD2B, S100A12, SAMD5, SAMD9, SAMSN1, SAR1B, SAXO4, SCN9A, SCYL3, SDC4, SDHB, SDHC, SDR42E1, SEC11C, SEC24B, SEC62, SEL1L, SEMA4G, SEPHS2, SERTAD1, SETBP1, SFT2D2, SFXN2, SFXN5, SH2D4A, SHD, SHF, SIAH2, SIGMAR1, SIK3, SIRPA, SLC16A2, SLC16A7, SLC19A2, SLC1A2, SLC20A2, SLC25A10, SLC25A16, SLC25A28, SLC25A30, SLC25A37, SLC25A42, SLC25A45, SLC27A3, SLC2A4RG, SLC37A4, SLC38A11, SLC39A11, SLC39A14, SLC6A13, SLC9A8, SMCO4, SMDT1, SMIM19, SMPD1, SNAP29, SNAPC5, SNRK, SOD1, SP100, SP110, SPR, SPSB3, SQSTM1, SREBF1, SSTR1, ST6GALNAC6, STAG3, STAP2, STARD5, STAT2, STAT3, STAT6, STEAP1, SUCLG2, SULT1B1, SUOX, SURF1, SUSD3, SVIP, SYNE1, SYPL2, SYVN1, TACO1, TANK, TAOK3, TBC1D2B, TCIRG1, TCTA, TEX2, TEX264, TEX30, TGFBR2, TGOLN2, THEM6, TICAM1, TIGD2, TIMD4, TK2, TLR2, TM2D3, TM6SF2, TM7SF2, TMBIM4, TMED5, TMED6, TMEM116, TMEM134, TMEM175, TMEM184A, TMEM254, TNFRSF1A, TNIP1, TNS1, TNS2, TOLLIP, TOM1L1, TP53INP1, TPPP, TPST2, TRIB1, TRIM15, TRPM4, TRPV4, TSPAN33, TTC31, TTC32, TTC39C, TXNDC11, TXNRD2, TXNRD3, TYK2, UBA7, UBE2L6, UBE2QL1, UBR3, UBXN6, UGT1A6, UQCRQ, USE1, USP30, USP40, UTY, VAMP5, VARS2, VASN, VEGFA, VKORC1, VNN2, VPS28, VPS9D1, VWA8, VWCE, VXN, WASHC3, WDR31, WDR45, WDR81, WHAMM, WWP1, XBP1, XRN1, YAF2, YJU2B, ZBED3, ZBTB18, ZBTB48, ZC3H12A, ZC3H6, ZDHHC14, ZFP36L1, ZFYVE19, ZKSCAN1, ZNF44, ZNF546, ZNHIT1, ZNRF2, ZSCAN31, ZXDA
Column: mmc6.xls-Cluster_15-Unnamed_0
Caption: Supplementary Table 6

Genes (113): A1BG, ABCB4, ACOT12, ACSL1, ADH6, AGTR1, AGXT, AKR1C2, AKR7A3, ALDH1L1, AOX1, APOA5, APOM, BBOX1, BLNK, C1R, C1S, C2, C8G, CAT, CCL16, CNDP1, CPN2, CSTA, CYP1A2, CYP2B6, CYP2C18, CYP2C19, CYP2J2, CYP39A1, CYP3A43, CYP3A5, CYP3A7, CYP4F2, CYP4V2, CYP7A1, DMGDH, ECHDC3, EHHADH, ETNPPL, EVA1A, F11, F12, FBP1, FETUB, FOLH1, FOS, FTCD, G6PC1, GAS2, GLYAT, GLYATL1, GPR88, GRAMD1C, HABP2, HAL, HAO2, HGFAC, HHEX, HJV, HLF, HMGCS2, HOGA1, IDO2, IGF1, ITIH4, JCHAIN, KLKB1, KMO, KNG1, LCAT, LEPR, LPA, LRG1, MAT1A, MYRIP, NAT2, NAT8, NR1H4, NR1I3, NT5E, PGLYRP2, PIPOX, PLSCR4, PPARGC1A, PPP1R3C, PRG4, PROC, PROX1, PZP, RAPGEF4, RARRES2, RDH16, RUNDC3B, SERPINA10, SERPINA4, SERPINA6, SERPINA7, SERPING1, SLC13A5, SLC17A2, SLC25A18, SLC25A47, SLC27A5, SLC30A10, SLC38A4, SRGN, TCEA3, TFR2, THRSP, TTC36, UPB1, ZGPAT
Column: mmc6.xls-Cluster_16-Unnamed_0
Caption: Supplementary Table 6

Genes (84): AADAC, ABCA6, ABCA8, ABCG5, ACSM5, ADH1A, ADH1B, ADH1C, ADH4, AFM, AKR1C4, ALB, ALDH8A1, AMDHD1, ANGPTL3, ANXA10, APCS, APOF, APOH, AQP9, ARG1, AZGP1, BAAT, BCHE, BHMT, BHMT2, C4BPA, C4BPB, C6, C8A, C9, CD14, CFH, CFHR2, CFHR5, CP, CPB2, CRP, CYP2C8, CYP2C9, CYP2E1, CYP3A4, CYP8B1, DPYS, F13B, F5, F9, FMO3, GC, GNMT, GYS2, HAMP, HAO1, HP, HPD, HPR, HRG, HSD11B1, HSD17B6, IGFBP1, ITIH1, ITIH2, ITIH3, LECT2, MT1M, ORM1, ORM2, OTC, PAH, PCK1, PON1, PON3, SERPINC1, SLC22A1, SLC2A2, SLC6A1, SLCO1B1, SLCO1B3, SPP2, TAT, TDO2, UGT2B15, UGT2B4, VNN1
Column: mmc6.xls-Cluster_17-Unnamed_0
Caption: Supplementary Table 6

Genes (207): AACS, AKAP12, AMIGO2, ANK3, ANKRD1, ANXA1, ANXA2, APOBEC3B, ARG2, ARHGEF10, ARID3A, ASRGL1, BASP1, BTBD3, BTG3, C3orf52, CCND2, CCNE1, CDC42EP3, CDH11, CDH3, CDKN1C, CDS1, CKB, CLIC1, COL11A1, COL1A1, COL21A1, COL4A1, COL4A2, COL4A6, COL5A2, COL6A3, COLEC12, CORO2A, COTL1, CRACD, CRIM1, CTSV, CXCL5, DDR1, DKK1, DKK3, DLG5, DMKN, DPP10, DPYSL2, DSG2, DUSP4, EDNRB, EFEMP1, EFNB2, ELOVL4, ELOVL7, ENPP5, EPB41L3, EPPK1, EZR, F2R, F3, FAM217B, FLVCR1, FMNL2, FSTL1, FUT8, FZD3, GALNT12, GALNT3, GCNT1, GLIS2, GOLM1, GPR160, GPX7, GREM1, GRHL2, HK2, HS6ST2, HSPB8, ID3, ID4, IGDCC4, IGF1R, IGF2BP2, IMPDH1, INTS6L, IQGAP1, ITGA6, ITM2C, JPT1, LAPTM4B, LBH, LHFPL6, LPCAT1, LRCH2, LRP4, LXN, MACIR, MAP9, MARCKS, MATN3, MB21D2, METTL9, MN1, MOB3B, MTCL1, MTHFD1L, NAALAD2, NANOS1, NCK2, NEXN, NIBAN1, NICOL1, NID2, NLRP2, NQO1, NSUN7, NXN, P3H4, PABPC4L, PAM, PAPSS1, PAQR8, PARM1, PBK, PCDHB2, PCSK5, PDGFA, PDP1, PDPN, PDZRN3, PEG10, PFKM, PFN2, PHLDA2, PIP5K1B, PKDCC, PKM, PLAG1, PLXDC2, PNMA1, PRAG1, PRR15, PRSS16, PRSS35, PRTG, PSPH, PTX3, PXDN, RAB25, RAB31, RAB38, RAB3B, RCN2, S100A11, SELENOM, SERPINH1, SLC26A2, SLC2A1, SLC35F2, SLC6A8, SLC7A11, SLC7A5, SMIM3, SOX4, SPIN4, SPINT1, SRPX, SSBP2, STC2, STK26, STMN2, SUCO, TAGLN, TCEAL9, TES, TFPI2, TIGAR, TLCD3A, TMED3, TMEM243, TMSB10, TMSB15B, TNFAIP8, TNFRSF21, TPM1, TRNP1, TRPC1, TSPAN5, TUBA1B, TUBA1C, TUSC3, UBE2Q2, UGT8, USP46, VGLL3, VLDLR, YBX3, ZDHHC13, ZNF320, ZNF415, ZNF43, ZNF430, ZNF468, ZNF614, ZNF711, ZNF816, ZNF83
Column: mmc6.xls-Cluster_18-Unnamed_0
Caption: Supplementary Table 6

Genes (1021): AAGAB, ABCC10, ABR, ACAP2, ACER3, ACOT9, ACP1, ACTB, ACTG1, ACTN1, ACTR2, ACTR3, ADA, ADAM10, ADAM23, ADPRS, AEBP1, AGAP1, AGFG1, AGTRAP, AIM2, AKIP1, AKT3, ALDH1L2, ALX1, AMN1, AMZ2, ANGPT1, ANKIB1, ANKLE2, ANKRD50, ANKRD9, ANO10, ANP32B, AP1S3, AP2M1, AP2S1, AP3B1, APBB2, APLP1, APP, APPL1, ARCN1, ARF3, ARF4, ARFIP1, ARHGAP17, ARHGAP44, ARHGAP45, ARHGEF9, ARL5A, ARL5B, ARMC1, ARPC1A, ARPC5, ARPP19, ARRB1, ASCC1, ASCC3, ASH2L, ASPHD1, ATP2C1, ATP5F1A, ATP6V1E1, ATP6V1H, ATP8A1, ATRX, ATXN7L3B, AXL, AZIN1, B4GALT5, BACE2, BBX, BCAS4, BCL10, BCL9, BCR, BEND6, BFAR, BICD1, BLOC1S2, BLOC1S4, BLTP2, BLTP3A, BMP7, BOD1L1, BPGM, BRWD3, BSG, BSPRY, BTBD7, BTF3, BUD31, C10orf88, C12orf56, C14orf119, C1GALT1, C1orf52, C2orf68, C3orf38, C3orf70, C5orf22, C8orf33, C8orf48, C8orf58, C9orf40, CA11, CABLES2, CALCR, CALM2, CALU, CAMLG, CAMTA1, CAND1, CAP1, CAP2, CAPNS1, CAPZB, CARMIL1, CARS1, CASD1, CASP2, CASP6, CAVIN1, CBL, CBLL1, CBX6, CCNC, CCNE2, CCNG1, CCNI, CCNK, CCNYL1, CD9, CDC23, CDC27, CDC42SE1, CDK16, CDK2, CDK6, CDK8, CEP126, CEP192, CEP290, CEP41, CEP85, CERK, CETN2, CFAP300, CFAP36, CFAP96, CGRRF1, CHAC1, CHD4, CHD8, CHFR, CHGB, CHMP2B, CHMP4B, CHST10, CHST11, CHST2, CHST3, CHST9, CKMT2, CLDND1, CLHC1, CLIC4, CLIP2, CLTA, CLTC, CNKSR1, CNN1, CNN2, CNN3, CNOT8, CNPY4, COG2, COL13A1, COL14A1, COL16A1, COMMD2, COP1, COPB2, COPS4, CORO1C, CORO2B, COX5A, CPNE2, CPSF4, CREB5, CRTAP, CSDE1, CSNK1A1, CSNK1G1, CSRNP3, CSTPP1, CTNNA1, CTNNA2, CTNNAL1, CTNND2, CUX1, CXADR, CYB5B, CYTH2, DACH2, DALRD3, DBNDD1, DCAF4, DCAF7, DCBLD2, DCLRE1B, DCLRE1C, DCPH1, DCTN2, DDB1, DDHD1, DDOST, DDX42, DDX50, DDX6, DEF8, DEGS1, DENND2A, DENND5A, DGUOK, DHX40, DIPK1B, DLG3, DNAH14, DNAJC6, DNAJC7, DNM1, DONSON, DPCD, DPF2, DPH3, DPP3, DPY19L2, DPY30, DR1, DRC11, DRC8, DRG1, DSTN, DTNA, DUSP12, DUSP5, DUSP7, DVL2, DYM, DYNC1H1, DYNC1LI1, DYNC2H1, DYNLL1, DYNLT1, DZIP3, EEF1A1, EFCAB7, EFNA4, EFNA5, EFR3B, EFTUD2, EHD3, EID2, EIF1B, EIF2B2, EIF3D, EIF3E, EIF3H, EIF3I, EIF3K, EIF3L, EIF4A2, EIF4E2, EIF4E3, EIF4ENIF1, EIF4G2, EIF4G3, EIF5A2, ELAVL1, ELAVL4, ELL3, ELOC, ELOVL5, EMB, EMC6, EMC8, ENO1, ENTREP2, EPHA7, ETS1, EVC2, EXOC5, FADD, FADS1, FAIM, FAM135A, FAM171A1, FAM171B, FAM174B, FAM199X, FAM219B, FAM220A, FAM222B, FAM241B, FAM53C, FBLIM1, FBXO16, FHOD1, FIBP, FIG4, FIGNL1, FIP1L1, FKBP1A, FLII, FTSJ1, FUT4, FXR1, FXYD6, GALNT1, GALNT13, GALNT16, GAN, GAPDH, GAPVD1, GARIN5A, GATAD2A, GCN1, GCNT2, GDE1, GDF11, GDI2, GDPD1, GFPT1, GGPS1, GLA, GLB1L2, GLCCI1, GLG1, GLIPR2, GLTP, GNA13, GNAI3, GNAS, GNB1, GNG2, GOLPH3L, GOLT1B, GPALPP1, GPD1L, GPN1, GPN2, GPR107, GPR158, GPR161, GRAMD1A, GRAMD2A, GSTCD, GTF2A2, GTF2F1, GTF3C1, GYPC, GYS1, HACD4, HCFC1R1, HDAC4, HEATR6, HFM1, HIC2, HIF1AN, HMGN3, HNRNPUL1, HOMER3, HPF1, HRAS, HS3ST4, HSBP1, HSF2, HSPA8, HUNK, IFT22, IFT57, IGSF3, IGSF5, IL17D, ILK, INAFM2, ING2, INO80C, INTS8, IREB2, IRX5, ISG20L2, IST1, ITGAE, ITGB1BP1, ITPR3, IWS1, JAM3, JKAMP, JRKL, KATNBL1, KCNG3, KCNK12, KCTD10, KCTD15, KDELR1, KDM3B, KHDC1, KHDRBS2, KIAA0930, KIF5B, KIF7, KIFBP, KITLG, KLC1, KLF8, KLHL12, KLHL14, KLHL29, KLHL9, KPNA3, KPNA4, KYAT3, L1CAM, LAMTOR1, LARP1, LASP1, LCA5, LDAH, LEMD1, LEMD3, LEPROTL1, LGALSL, LIMK2, LIMS1, LIN52, LLPH, LMO4, LPAR2, LPAR6, LPCAT4, LRBA, LRRC37B, LRRC4, LRRC42, LRRC57, LRRC59, LRRC75A, LSAMP, LSM14A, LTN1, LYPD6, LYSMD4, LZTS2, MACROH2A2, MAGEF1, MAML1, MANBAL, MAP4, MAP4K3, MAP4K4, MAP7D1, MAPK1, MAPK13, MAPK1IP1L, MAPK6, MAPK7, MAPK9, MAPKAPK5, MARCHF7, MBD2, MBOAT7, MCRS1, MCTP1, MCU, MDK, MED17, MED25, MED28, MED7, METTL5, MEX3A, MEX3D, MFAP1, MFHAS1, MFN1, MIB1, MICAL1, MID1IP1, MIDN, MIER2, MIER3, MIS12, MLEC, MMGT1, MMS19, MOB1A, MOB1B, MORF4L2, MPV17, MRAS, MRFAP1, MRPL10, MRPL17, MRPL18, MRPS6, MSANTD4, MSN, MTCH1, MYADM, MYL12A, MYL6, MYO9A, N4BP2, NAA35, NAA38, NACA, NACAD, NANP, NANS, NARF, NAV1, NCBP2AS2, NDRG3, NDUFS5, NEBL, NELFA, NELFB, NELFE, NEURL1B, NIPA2, NKAPD1, NKD2, NMB, NME5, NOA1, NOB1, NPC1, NPDC1, NPHP1, NPTN, NR2C2, NRAS, NRM, NRXN3, NSD2, NSMAF, NSMCE2, NSUN5, NT5C2, NT5C3A, NUP133, NXT1, OAZ1, ODF2L, OLA1, OLIG1, OPCML, OR7D2, OSBPL8, OSTC, OTUD3, OTULINL, P3H2, PABIR2, PABPC5, PAMR1, PAPOLG, PBDC1, PCBP1, PCDHB10, PCED1B, PCGF2, PCLO, PCNP, PCNX4, PDCD10, PDE5A, PDGFD, PDGFRL, PDIA6, PDK3, PDLIM1, PET117, PFDN1, PGK1, PGM2, PHF6, PHKA1, PHLPP2, PHPT1, PHTF1, PHTF2, PIGS, PIGU, PIGX, PIK3C2A, PIK3C2B, PIK3R3, PINLYP, PIP4K2A, PKN3, PLAGL2, PLAU, PLCG1, PLCXD1, PLEKHA8, PLEKHO1, PLTP, PNMA2, PNPT1, PNRC2, POFUT4, POGK, POLDIP3, POLI, POLR1D, POLR2B, POLR2G, POLR3A, POLR3C, POLR3D, PPA1, PPHLN1, PPID, PPIL3, PPM1H, PPME1, PPP1CB, PPP1R12A, PPP1R2, PPP1R3D, PPP1R8, PPP2R1A, PPP2R2A, PPP2R3C, PPP3CB, PRDM4, PRELID1, PRELID3A, PRELID3B, PRKD2, PRMT2IP, PRPSAP2, PRR12, PRR14L, PRRC2C, PRRT2, PRUNE2, PSMA1, PSMA6, PSMB4, PSMB5, PSMD2, PSMD7, PSMG3, PTCHD1, PTGFRN, PTK2, PTP4A3, PTPDC1, PTPN1, PTPRA, PUS7L, PUSL1, PYCR1, RAB11A, RAB15, RAB28, RAB3C, RAB6B, RABL6, RAC1, RACK1, RAE1, RALGPS1, RALY, RANBP17, RANGRF, RAP2B, RARS1, RASA1, RASAL2, RASL12, RASSF10, RASSF8, RBAK, RBFOX2, RBIS, RBM11, RBM15B, RBM3, RBM34, RBM7, RBMS1, RBMX2, RBPMS, RBX1, RCC1, REC8, REEP4, RESF1, REXO2, REXO4, RGS20, RHOA, RIOK1, RIOK2, RIPK2, RIPPLY3, RLIM, RNF135, RNF38, RNF4, RNF41, RNF7, ROR2, RP9, RPAP1, RPL11, RPL13A, RPL14, RPL15, RPL23, RPL28, RPL3, RPL31, RPL35A, RPL36, RPL38, RPL5, RPLP2, RPN2, RPS14, RPS19, RPS21, RPS24, RPS6, RPS6KA1, RPS6KC1, RRM2B, RSL24D1, RSRC1, RTCB, RTL8A, RUNDC1, RYK, S1PR3, SAXO6, SBNO1, SCAMP1, SCAMP5, SCNN1A, SCUBE2, SDK1, SEC11A, SEC14L1, SEC22C, SEC23IP, SEC61G, SEMA4D, SEMA6D, SENP1, SERAC1, SERTAD3, SESTD1, SGCB, SGTB, SH3BGRL, SHC1, SIKE1, SLC12A2, SLC16A5, SLC22A17, SLC24A3, SLC25A12, SLC25A14, SLC25A3, SLC25A5, SLC30A6, SLC35F3, SLC36A4, SLC37A1, SLC37A3, SLC38A5, SLC44A1, SLC44A2, SLC44A5, SLC52A2, SLC6A6, SLC75A1, SLC7A8, SLC9A6, SLCO4A1, SLFN12, SLMAP, SMAD2, SMAP1, SMARCAL1, SMARCE1, SMCHD1, SMG8, SMKR1, SMPDL3B, SNAP23, SNAPC3, SNCA, SNCAIP, SNRPC, SNTB2, SNU13, SNX5, SNX6, SNX7, SOCS4, SOCS7, SORCS1, SORT1, SPAST, SPECC1, SPICE1, SPMIP5, SPON1, SPRING1, SPRTN, SPRY2, SPSB2, SPTLC1, SPTSSB, SREK1IP1, SRGAP1, SRP14, SRP72, SRPK2, SRSF12, ST8SIA2, STAMBP, STAMBPL1, STK24, STK35, STON2, STOX1, STRIP1, STRIP2, STT3A, STXBP4, STYK1, SUB1, SUMO4, SVBP, SYAP1, SYNC, SYTL1, TACC2, TAF11, TAF12, TAF6, TAF7, TAF9, TAFA5, TAGLN3, TAOK1, TBC1D1, TBC1D32, TBC1D7, TCEAL3, TCEAL4, TCF12, TENM3, TENM4, TFRC, TGFBR1, TIAM2, TIMM10B, TIMM22, TIMM29, TIMM9, TJP1, TLCD5, TLNRD1, TMEM107, TMEM11, TMEM128, TMEM14C, TMEM167A, TMEM200B, TMEM231, TMEM250, TMEM50A, TMEM63C, TMEM68, TMTC3, TMX3, TNFRSF12A, TOMM20, TOMM34, TOMM40L, TOMM5, TOPBP1, TP53BP2, TP53RK, TPD52L2, TRAM1L1, TRAPPC4, TRIM11, TRIM13, TRIM2, TRIM32, TRPS1, TSLIG2, TSPAN14, TSPAN18, TTC9C, TTLL1, TTYH3, TUB, TUBD1, TUG1, TULP3, TXNDC12, TXNDC9, TXNRD1, UBA1, UBA6, UBAP2L, UBE2A, UBE2D2, UBE2L3, UBE2M, UBE2NL, UBE2V2, UBFD1, UBXN7, USO1, USP11, USP25, USP27X, USP34, USP51, VANGL1, VASP, VAT1, VAV3, VGLL4, VPS33B, VPS35, VRK2, VSIG10L, VWA5A, WASF2, WBP11, WDFY1, WDFY3, WDR1, WDR41, WDR47, WDR82, WDSUB1, WIPF3, WSB1, WSB2, XPNPEP1, XRCC4, XXYLT1, XYLT1, YAP1, YKT6, YTHDF1, YWHAE, YWHAG, ZBTB46, ZBTB6, ZC4H2, ZCCHC10, ZCCHC18, ZCCHC4, ZCCHC7, ZDBF2, ZDHHC20, ZFC3H1, ZFR, ZFYVE26, ZMIZ1, ZNF112, ZNF117, ZNF143, ZNF160, ZNF200, ZNF285, ZNF292, ZNF362, ZNF382, ZNF404, ZNF418, ZNF493, ZNF501, ZNF518A, ZNF529, ZNF552, ZNF581, ZNF587, ZNF605, ZNF611, ZNF624, ZNF626, ZNF644, ZNF665, ZNF675, ZNF677, ZNF709, ZNF785, ZNF793, ZNF875, ZNF92, ZNHIT3, ZNHIT6, ZNRF1, ZRANB3, ZUP1
Column: mmc6.xls-Cluster_19-Unnamed_0
Caption: Supplementary Table 6

Genes (655): AANAT, ABHD1, ABHD18, ABTB1, ABTB2, ACAD10, ACAD9, ACP4, ACP5, ACP6, ACSS2, ACVR1, ACVR1C, ADAMTS17, ADAP2, ADCK5, ADGRL4, ADORA3, ADRA1B, ADRA2B, AGFG2, AIF1, AK1, AKAP3, AKR7A2, ALPL, AMDHD2, ANKMY1, ANKUB1, AOC1, AOC3, AP5S1, APBB1, APOBEC3A, ARFGAP2, ARHGAP10, ARHGAP20, ARHGAP25, ARHGAP30, ARHGEF28, ARHGEF37, ARHGEF40, ARID5A, ARMH1, ARNT, ARRDC1, ARSA, ARSF, ARV1, ASMTL, ASXL3, ATOH7, ATP13A5, ATP1B2, ATXN7, AVIL, B3GAT1, BAIAP2, BCAS3, BCKDK, BEND7, BIN2, BLOC1S1, BLTP3B, BRD2, BTK, BTN3A1, BTNL9, C16orf46, C16orf95, C17orf100, C1QL1, C1orf56, C2orf92, C9orf43, C9orf72, CA1, CA7, CACFD1, CACNA1H, CALML3, CAMK1, CAMK2B, CATSPER3, CAVIN2, CBFA2T3, CBLN3, CCDC146, CCDC158, CCDC38, CCDC57, CCL18, CCL23, CCL8, CD163L1, CD180, CD1C, CD274, CD33, CD38, CD4, CD40, CD48, CD52, CD53, CD72, CD74, CD81, CD82, CD86, CD93, CELF6, CES5A, CFAP44, CFAP69, CFAP73, CFP, CGREF1, CHAD, CHRD, CHST7, CLC, CLDN15, CLEC2B, CLEC4A, CLEC7A, CLNK, CMTM2, CMYA5, CNNM3, COL5A3, COX6A2, CPNE6, CRBN, CRIP2, CRYAA, CSF1R, CSF2RB, CTIF, CTNNA3, CX3CR1, CXXC5, CYP11A1, CYP17A1, CYP21A2, DBI, DCAF5, DDAH1, DERL3, DEXI, DHCR24, DHCR7, DMBT1, DNAJC30, DNASE2, DNMT3L, DOK2, DPP9, DUSP15, DYNLRB2, DYRK3, DYSF, EBLN2, ECM1, EEF1AKMT1, EEF1AKMT3, EEPD1, EFCAB12, EGFR, EHBP1L1, EI24, ELAC1, ELFN1, ELMO1, ELMOD3, ENG, ENGASE, ENHO, EPB41L5, EPHB1, ERAP2, ESR1, ETV2, EVI2A, FAM149B1, FAM193B, FAM3A, FANCC, FBXO15, FBXO7, FCN1, FECH, FERMT3, FGD2, FGF14, FGR, FKBP5, FNDC5, FNDC7, FOSL2, FOXO1, FOXP2, FPGS, FPR3, FREY1, FUT6, GABRE, GARIN4, GARNL3, GBP4, GCFC2, GCGR, GFOD1, GFOD2, GHDC, GJB4, GLB1L, GLUD2, GLUL, GNA15, GNAO1, GOLGA1, GORASP1, GPR15, GPR162, GPR27, GPR34, GPR37, GRAP, GREB1L, GRINA, HADHA, HAPLN4, HBD, HCK, HCN3, HDDC3, HEBP2, HECTD3, HEMK1, HERC3, HEXD, HIRIP3, HK3, HLA-DMA, HORMAD2, HPCAL1, HS1BP3, HS3ST3B1, HSD17B1, HSD3B2, HSF4, IAPP, ICAM2, IDI2, IFFO1, IFNA21, IFNLR1, IFT46, IKZF5, IL10RA, IL13RA2, IL17C, IL17RA, IL17RC, IL18RAP, IL1B, IL27, IL36R, INHBC, INKA1, ITGA5, ITGAD, ITGAM, ITGAX, ITGB7, ITLN1, ITSN2, IZUMO4, JAGN1, JUND, KANK1, KANK2, KAT2A, KATNAL2, KCNA5, KCNB1, KCNH3, KIAA1671, KIF12, KISS1, KLC4, KLF12, KLHDC7A, KLHL15, KLRB1, KPLCE, KRT78, KRT81, LAG3, LAIR1, LAMA4, LAT2, LCN2, LGALS9, LILRB1, LILRB3, LIMS2, LIPF, LONRF2, LPIN1, LPIN3, LRIG3, LRRC3, LRRC37A3, LRRC61, LRTM2, LTF, LY86, LYNX1, LYRM9, LZTFL1, MACROD2, MAGIX, MAJIN, MAMLD1, MANEA, MANEAL, MAP1LC3A, MAP2K3, MAP3K11, MCL1, MCOLN1, MDFIC, MEP1B, MESP1, MET, MFAP3L, MGAT1, MGP, MIDEAS, MINDY1, MIXL1, MLKL, MMAB, MMP17, MMRN2, MOB3C, MOGAT2, MON2, MPI, MRO, MRPL2, MRPL41, MRPL53, MTG2, MTHFR, MTLN, MTSS2, MUC5B, MVK, MYBPC3, MYCL, MYD88, MYEOV, MYO15B, MZB1, NADK, NAGA, NAP1L5, NAPA, NCF4, NCKAP1L, NECAB2, NEURL2, NEURL3, NFATC2, NFATC3, NFIX, NFKB1, NKAIN3, NLRC5, NLRP11, NMUR2, NOP9, NOTUM, NPAS2, NPFF, NPIPB15, NPR3, NR1D1, NR4A1, NRDE2, NTF3, NTN5, NXF1, OAS3, ODF1, OR4D1, OR51B2, OSBP, OVGP1, OVOL3, OXER1, P2RX7, P2RY13, PACSIN3, PATL2, PCDHAC2, PDE11A, PDE2A, PDE7B, PDXP, PEX19, PEX39, PGAP3, PGRMC1, PHF7, PHF8, PHLDA1, PHLDB3, PI16, PILRA, PKHD1, PLCB2, PLCH2, PLEK, PLEKHA4, PLEKHF1, PLXNA2, PLXNB1, PMPCA, PNPLA7, POLM, PPM1K, PPP1R10, PPP1R15A, PPP1R2C, PPP2R5A, PRAM1, PRB4, PRDM12, PRG2, PSMF1, PTH2R, PTK6, PTPRB, PTS, PVALB, PVRIG, QTRT1, RAB20, RAB33B, RAB3IL1, RAD54L2, RALGAPA2, RAMP2, RAMP3, RANBP10, RANBP3L, RAP1GAP, RARG, RASAL3, RASSF5, RBCK1, RBM43, RCSD1, RELA, RFPL3, RGS3, RHCE, RHOD, RILPL2, RIN3, RIPPLY1, RITA1, RMDN3, RNASE6, RNF180, RPA4, RPGRIP1, RREB1, RTL9, RUSF1, S1PR4, SAMD4A, SARDH, SASH3, SATB1, SC5D, SCARF1, SCRN2, SEC14L3, SEC16A, SEC31B, SECTM1, SELL, SERPINB8, SFTPC, SFXN1, SH2B2, SH3D19, SH3PXD2A, SHARPIN, SHB, SIGLEC1, SIGLEC11, SIRT2, SKIC2, SLA, SLAMF7, SLC13A3, SLC15A3, SLC16A11, SLC16A6, SLC17A9, SLC23A3, SLC25A34, SLC27A4, SLC30A3, SLC35C1, SLC39A8, SMUG1, SNCG, SNTA1, SOWAHC, SOX5, SOX7, SPAAR, SPACA3, SPATA13, SPESP1, SPNS2, SPTBN2, SSX3, ST3GAL4, ST3GAL5, ST7, STAB1, STAB2, STARD13, STARD8, STAT5A, STOML1, STPG2, SYCP3, SYT12, SYT7, SYT9, TANGO6, TASL, TBC1D10A, TCTN1, TDRD10, TEF, TEX261, TEX44, TFEB, TGDS, THAP5, THBS1, THBS3, THPO, THSD4, TIPE2, TLR4, TMEM100, TMEM109, TMEM127, TMEM143, TMEM150A, TMEM151A, TMEM154, TMEM208, TMEM255B, TMEM259, TMEM63A, TMEM63B, TMPRSS6, TMX4, TNFAIP2, TP53TG5, TPGS1, TPSAB1, TRANK1, TREH, TREM1, TREML1, TREX1, TRIM26, TRIM47, TRMO, TSLIG3C, TSNAXIP1, TSPAN10, TSPOAP1, TSSK3, TTC21A, TTLL11, TTLL2, TTPAL, TUBA3C, TXN2, TXNL4B, TYMP, U2AF1L4, UBAP1L, UBE2D4, UBXN10, UCK1, UCN, UPP2, UQCR10, URGCP, UROC1, USP15, USP35, VPS26B, VWA5B2, WAS, WBP2, WDR5B, WDR93, WNT7B, WWOX, XAGE3, YIF1A, ZBED6, ZBTB10, ZCWPW1, ZDHHC19, ZEB1, ZFAND2B, ZFHX4, ZFP3, ZHX3, ZNF25, ZNF275, ZNF276, ZNF343, ZNF444, ZNF502, ZNF524, ZNF554, ZNF563, ZNF575, ZNF584, ZNF596, ZNF662, ZNF747, ZNF76, ZNF771, ZNF862, ZRANB1, ZSWIM8
Column: mmc6.xls-Cluster_20-Unnamed_0
Caption: Supplementary Table 6

Genes (189): ACAT2, ACE2, ACKR3, ADAMTS1, ADGRD1, AFP, AKR1B10, ALOX5AP, APCDD1, APOA4, AQP1, ARHGAP24, ARHGAP29, ARX, ATP8A2, BEX5, BOC, C14orf132, C7orf57, CAV2, CCBE1, CCKBR, CCN4, CDC42EP5, CDH10, CEL, CER1, CGNL1, COL2A1, COL3A1, CR1L, CRYZ, CT83, CTSK, CXCL14, CXCR4, CXXC4, CYP26A1, DACH1, DCX, DDX3Y, DDX43, DNAJA4, DPP4, DPPA2, DPPA5, DTWD2, DUSP6, EIF1AY, ELMOD1, EN2, ENPP2, EOMES, EPSTI1, ESM1, FLRT3, FREM1, FRZB, FZD10, FZD5, GABRP, GAD1, GAS1, GATA6, GLIS3, GPM6A, HAND1, HAPLN1, HERC5, HEY2, HLA-DQB1, HLA-DRB1, HOPX, HSPA2, IGFBP7, IL18R1, IP6K3, IRX3, KANK4, KCNK6, KCTD12, KDM5D, KDR, KIR2DL3, LGI1, LIX1, LRRC19, LRRN3, LRRN4, LUM, LY75, MAGEA4, MAGEH1, MAP2, MATN2, MEIS1, MEIS2, MGARP, MLLT3, MMRN1, MSMO1, MYL3, NCEH1, NLRP7, NR2F1, NSDHL, NTHL1, NTN4, PAG1, PAX6, PCDH20, PCDH8, PCDHB5, PCSK9, PDGFRA, PEG3, PF4, PLAT, POSTN, POU3F2, PPP1R14A, PROCR, PTGS2, PTH1R, PXK, QNG1, QPCT, RAB33A, RADX, RARRES1, RBMS3, RELN, RFX4, RGS4, RIN2, RPS4Y1, RSPO2, RTN1, S100P, SERPINB5, SERPINI1, SERTAD4, SLC16A14, SLC16A4, SLC17A6, SLC39A4, SLCO4C1, SLITRK6, SLPI, SMOC2, SMTNL2, SNAI2, SOX17, SP5, SPINK1, SPON2, SRY, SST, SSX2IP, ST18, SYT4, TGFBI, TGFBR3, TM4SF1, TMEM132C, TMEM171, TMEM207, TMEM88, TNC, TRHDE, TRIL, TSC22D3, TSPYL5, TTC7B, TUSC1, TYW3, UAP1L1, UBD, USP9Y, VIL1, VSNL1, VTCN1, ZIC1, ZNF506, ZNF521, ZNF528, ZNF667, ZNF680, ZNF880
Column: mmc6.xls-Outlier-Unnamed_0
Caption: Supplementary Table 6

Paper: PMC4580233 (part 3 of 3)
